Paper: PMC13740631
Source: Rummagene, which extracts columns of genes from supplementary tables. Genes are given as human symbols even where the study used another organism, and not in the table's order.

Column: v1.xml-Table_1-Genetic_lesion
Genes (5): MRPL49, MRPS2, MRPS28, MRPS34, MRPS7
